Paper: PMC9554032
Source: Rummagene, which extracts columns of genes from supplementary tables. Genes are given as human symbols even where the study used another organism, and not in the table's order.

Column: gutjnl-2021-324834supp001.xlsx-210302_Sumit_Alfred_Statistics-Unnamed_2
Genes (2377): AAAS AAR2 AATF ABCB10 ABCB7 ABCB8 ABCC1 ABCC3 ABCC4 ABCD1 ABCD3 ABCF2 ABHD12 ABHD16A ABHD6 ABLIM1 ACAD9 ACIN1 ACLY ACOX3 ACSF3 ACSL3 ACSL5 ACTB ACTG1 ACTL6A ACTN1 ACTN4 ACTR1A ACTR2 ADAM10 ADAM17 ADAM9 ADAR ADISSP ADNP ADNP2 ADPGK AFDN AFF4 AFG2A AFG3L2 AGPAT1 AGPAT3 AGPAT5 AGPS AHCTF1 AHDC1 AHNAK AHNAK2 AHR AIFM1 AKAP12 AKAP17A AKAP8 AKR1C1 AKT2 ALCAM ALDH1A1 ALDH1A3 ALDH3A2 ALDOA ALG1 ALG2 ALG5 ALG9 ALKBH5 AMOT ANAPC1 ANAPC4 ANAPC5 ANAPC7 ANGEL2 ANK1 ANKRD11 ANLN ANO10 ANP32E ANPEP ANXA1 AP1B1 AP1M1 AP2A1 AP2A2 AP2B1 AP2S1 AP3D1 AP3S1 API5 APLP2 APMAP APOBEC3B APOOL APP APTX AQR ARCN1 ARF4 ARF5 ARHGAP11A ARHGAP19 ARHGAP32 ARHGDIA ARHGEF3 ARID1A ARID1B ARID4A ARID4B ARID5B ARK2N ARL1 ARL14EP ARL6IP5 ARL8B ARMC10 ARMH3 ASH1L ASNS ASPH ASPM ASXL2 ATAD1 ATAD2 ATAD5 ATF4 ATF5 ATF6 ATF6B ATF7IP ATF7IP2 ATL2 ATL3 ATN1 ATP13A1 ATP1A1 ATP1B1 ATP1B3 ATP2A2 ATP2B4 ATP2C1 ATP5F1A ATP5F1B ATP5MK ATP6AP1 ATP6AP2 ATP6V0C ATP6V1H ATRX ATXN10 ATXN2 ATXN2L AUP1 AURKB AUTS2 AXIN1 AXL B4GALT1 BABAM2 BAHCC1 BAK1 BANP BARD1 BARX2 BASP1 BAX BAZ1A BAZ1B BAZ2A BBX BCAM BCAP29 BCAP31 BCAR3 BCAS3 BCCIP BCL2L1 BCL9L BCLAF1 BCLAF3 BCOR BCORL1 BEND3 BHLHE40 BLM BLMH BMP2K BMS1 BNIP1 BPNT2 BPTF BRAT1 BRCA1 BRCA2 BRCC3 BRD4 BRD7 BRD8 BRD9 BRF1 BRI3BP BRIX1 BRMS1L BRPF1 BRWD1 BSG BST2 BTN2A1 BUD13 BYSL C14orf93 C19orf47 C1GALT1C1 C1orf35 C5orf15 C6orf120 CACHD1 CACNA1A CACTIN CALML5 CALR CALU CAMK2D CAMK2G CAMLG CAND1 CANT1 CANX CAPN1 CAPN2 CAPZA1 CAPZA2 CARS2 CASP14 CASP8AP2 CASZ1 CAT CAV1 CAV2 CAVIN1 CAVIN2 CBL CBLL1 CBX1 CBX2 CBX3 CBX4 CBX5 CCAR1 CCAR2 CCDC106 CCDC14 CCDC47 CCDC82 CCDC97 CCN1 CCNB1 CCND1 CCNH CCNK CCNL1 CCNT1 CCNT2 CCT3 CCT5 CCT6A CCT8 CD151 CD276 CD2AP CD2BP2 CD44 CD46 CD47 CD59 CD63 CD81 CD9 CDC20 CDC23 CDC25B CDC42 CDC42SE2 CDC50A CDC5L CDC7 CDC73 CDCA4 CDCA5 CDCA7 CDCA7L CDCA8 CDCP1 CDH1 CDH17 CDH2 CDIPT CDK11A CDK11B CDK12 CDK4 CDK5 CDK7 CDK9 CDS2 CDT1 CDX2 CEBPB CEBPZ CENPB CENPC CEP170 CEP57 CEP70 CEPT1 CERS2 CERS6 CES1 CFAP263 CFDP1 CFL1 CHAF1A CHAMP1 CHD1 CHD1L CHD2 CHD4 CHD5 CHD8 CHD9 CHEK1 CHERP CHFR CHMP4B CHMP5 CHTOP CIRSR CISD2 CITED2 CIZ1 CKAP2 CKAP4 CKAP5 CLCC1 CLGN CLIP4 CLK1 CLK3 CLK4 CLMN CLPTM1 CLPTM1L CLSPN CLTC CMTR1 CNEP1R1 CNOT1 CNOT11 COIL COMT COPB1 COPG1 COPS3 COPZ1 COX20 COX4I1 CPD CPEB4 CPLANE1 CPSF1 CPSF2 CPSF3 CPSF7 CPT1A CREB3L1 CREB3L2 CREB5 CRELD1 CS CSE1L CSNK2A2 CSRNP2 CSTA CSTF3 CTCF CTDNEP1 CTNNBL1 CTNND1 CTR9 CTSD CTTN CUL3 CUL4B CUX1 CWC22 CWF19L2 CXXC1 CYB5B CYB5R3 CYBA CYBC1 CYC1 CYCS CYFIP1 CYP20A1 CYP27C1 CYP2S1 CYP51A1 CYRIB DAD1 DAG1 DAPK3 DAXX DBF4 DBP DCAF1 DCAF13 DCAF6 DCAF8 DCAKD DCD DCLRE1A DCTN4 DCUN1D5 DDB1 DDIT3 DDOST DDRGK1 DDX17 DDX21 DDX23 DDX24 DDX39B DDX41 DDX42 DDX43 DDX46 DDX47 DDX49 DDX5 DDX50 DDX52 DEGS1 DERL1 DGAT1 DGCR8 DHCR24 DHCR7 DHFR DHRS7 DHRS7B DHTKD1 DHX15 DHX32 DHX38 DHX8 DHX9 DIMT1 DKC1 DLGAP3 DLX6 DMAP1 DNA2 DNAH14 DNAJB12 DNAJB14 DNAJB6 DNAJC1 DNAJC13 DNAJC16 DNAJC30 DNAJC5 DNAJC8 DNMT1 DNTTIP1 DNTTIP2 DOCK11 DPAGT1 DPF2 DPP9 DPY19L1 DPYD DROSHA DSC1 DSG1 DSG2 DSN1 DSP DSTN DTL DTNB DTX3L DUSP11 DYNC1H1 DYRK1A DYRK1B E4F1 EAPP EBNA1BP2 EBP ECH1 ECT2 EED EEF1G EEF2 EFTUD2 EGFR EHD2 EHMT1 EIF2B4 EIF2S2 EIF3A EIF3D EIF3E EIF3H EIF3I EIF3K EIF3L EIF4A3 EIF4G1 EIF4G2 ELAC2 ELF2 ELF4 ELL2 ELMOD2 ELOA ELOVL1 ELOVL5 EMC1 EMC3 EMC4 EMD EME1 ENDOD1 ENO1 ENTR1 EPB41L2 EPC2 EPCAM EPHA2 EPHA4 EPHB2 EPHX1 ERAP1 ERCC1 ERCC2 ERCC4 ERCC6 ERCC6L2 ERGIC1 ERGIC2 ERGIC3 ERLIN1 ERMP1 ESCO2 ESF1 ESRRA ESS2 ESX1 ESYT1 ESYT2 ETAA1 ETS1 ETS2 ETV3 ETV4 ETV5 ETV6 EXO1 EXOC2 EXOC4 EXOC8 EXOSC10 EXOSC7 EXOSC9 EZH2 F11R FADS1 FADS2 FAF1 FAF2 FAM111A FAM111B FAM120B FAM120C FAM161A FAM162A FAM20B FAM216A FAM241B FAM3C FAM50A FAM76B FAM8A1 FANCI FAR1 FARS2 FARSA FASN FASTKD2 FASTKD4 FASTKD5 FAT1 FBL FBRS FBXO11 FDFT1 FDPS FEN1 FHL2 FIGNL1 FIP1L1 FLNA FLNB FLOT1 FLOT2 FLYWCH1 FNBP4 FNDC3A FNDC3B FOSL2 FOXA2 FOXC2 FOXF2 FOXJ2 FOXJ3 FOXK2 FOXL2 FOXM1 FOXP1 FRMD6 FSBP FTH1 FTL FTSJ3 FUCA2 FXR1 FYTTD1 G2E3 G6PD GALC GALNT2 GALNT7 GANAB GAPDH GAPVD1 GART GATA2 GATA3 GATA4 GATAD2A GATAD2B GBE1 GBF1 GBX2 GCN1 GEMIN5 GET1 GET4 GHDC GHITM GINS4 GLB1L2 GLE1 GLG1 GLI4 GLIS3 GLRX3 GLYR1 GMEB1 GMEB2 GMPS GNAS GNE GNL3L GNPAT GOLGA5 GOLGB1 GOLIM4 GOLM1 GOLM2 GOLT1B GON4L GOPC GOSR1 GOSR2 GPAA1 GPALPP1 GPANK1 GPAT4 GPATCH1 GPATCH2L GPATCH4 GPATCH8 GPI GPKOW GPRC5A GPX8 GRK6 GRN GRWD1 GSE1 GTF2A1 GTF2F2 GTF2H4 GTF2I GTF2IRD1 GTF3C1 GTF3C3 GTF3C4 GTPBP4 GTSE1 GZF1 H1-0 H1-2 H1-5 H3C1 H3C15 H4C1 H6PD HACD2 HACD3 HACL2 HADHA HAGH HAT1 HAUS7 HBP1 HCFC1 HDAC1 HDAC2 HDAC6 HDAC9 HDGFL2 HDX HEATR1 HELLS HELZ HERC4 HERPUD1 HIF1A HINT1 HIP1R HIPK1 HIPK2 HIPK3 HJURP HLA-A HLA-C HLTF HM13 HMBOX1 HMCES HMG20B HMGCR HMGXB3 HMGXB4 HMOX1 HMOX2 HMX3 HNRNPA0 HNRNPA2B1 HNRNPA3 HNRNPAB HNRNPC HNRNPD HNRNPF HNRNPH1 HNRNPH2 HNRNPK HNRNPL HNRNPLL HNRNPM HNRNPR HNRNPU HNRNPUL1 HOMEZ HOXA1 HOXB6 HOXC10 HOXC9 HP1BP3 HPF1 HPRT1 HRC HS2ST1 HSD17B11 HSD17B12 HSD17B7 HSD3B7 HSDL1 HSF1 HSF2 HSP90AA1 HSP90AB1 HSP90B1 HSPA4 HSPA5 HSPA8 HSPA9 HSPB1 HSPD1 HSPG2 HTATSF1 HUWE1 IARS1 IARS2 ICE2 ICMT IDH1 IER2 IER3IP1 IFFO2 IFITM3 IGF2BP2 IGF2BP3 IGF2R IK IKZF2 ILF2 ILF3 ILK INF2 INO80C INPP5K INTS10 INTS11 INTS12 INTS13 INTS15 INTS2 INTS3 INTS4 INTS5 INTS8 IPO4 IPO5 IPO7 IPO9 IQSEC1 IQSEC2 IRAK2 IRF1 IRF2 IRF2BP1 IRF2BP2 IRS1 ITGA2 ITGA3 ITGA6 ITGAV ITGB1 ITGB4 ITGB5 ITPR3 ITPRID2 ITPRIP IWS1 JADE1 JAGN1 JMJD1C JMJD6 JRK JUN JUND JUP KANSL1 KANSL1L KANSL2 KAT5 KAT7 KCTD1 KCTD15 KDM1A KDM1B KDM2B KDM3B KDM4A KDM4B KDM5A KDM5B KDM5C KHDRBS1 KIAA0319L KIAA1586 KIAA1958 KIF18A KIF23 KIF2C KIFAP3 KIRREL1 KLF10 KLF3 KLF4 KLF6 KMT2A KMT2E KNL1 KNOP1 KPNA2 KPNB1 KPRP KRR1 KRT18 KRT19 KTN1 L1CAM L3MBTL2 LAMA5 LAMB2 LAMC1 LAMP1 LAMP2 LANCL1 LARP4 LARP7 LARS1 LAS1L LBR LCLAT1 LCOR LCORL LDHA LDHB LDLR LEMD2 LEMD3 LENG8 LETM1 LETMD1 LGALS1 LGALS3BP LGMN LIG3 LIN37 LIN54 LMAN1 LMAN2 LMAN2L LMF1 LMNA LMNB1 LMNB2 LNPEP LOXL2 LPCAT1 LPCAT2 LPCAT3 LPCAT4 LPGAT1 LRBA LRCH1 LRIF1 LRPAP1 LRPPRC LRRC42 LRRC59 LRRC8C LRRFIP1 LRWD1 LSG1 LSS LTBP3 LTV1 LUC7L3 M6PR MACF1 MACROH2A1 MAD1L1 MAD2L1 MAEA MAFA MAFF MAFG MAFK MAGED4 MAGEF1 MAGT1 MAML1 MAN1A2 MAN2A1 MANBAL MAP4 MAP7D1 MAP7D3 MAPK15 MAPK6 MARCHF5 MARCHF7 MASTL MATR3 MAVS MAZ MBD1 MBD3 MBD4 MBIP MBOAT7 MCAM MCAT MCM10 MCM2 MCM3 MCM4 MCM7 MCRS1 MCU MCUB MDC1 MDH1 MDH2 MEAK7 MECP2 MED16 MED17 MED23 MED24 MED27 MED6 MED8 MEF2D MELK MEN1 MEPCE METTL3 MFAP1 MFF MFGE8 MFN1 MFN2 MGA MGAT2 MGAT4B MGST1 MGST3 MIA2 MIA3 MICAL2 MIDEAS MIDN MIS18A MIS18BP1 MKI67 MKNK2 MLEC MLF2 MLH3 MLLT1 MLX MMGT1 MMS19 MNT MOGS MORC2 MORC3 MORC4 MORF4L1 MORF4L2 MOSPD1 MPDU1 MPHOSPH10 MPHOSPH6 MPP1 MPZL1 MRE11 MRNIP MRPL3 MRPS27 MRS2 MRTO4 MSANTD4 MSH2 MSH6 MSL1 MSL2 MT-CO2 MTA2 MTBP MTCH1 MTCH2 MTDH MTFR1L MTMR1 MTPAP MTREX MTX1 MUS81 MVP MXRA7 MXRA8 MYADM MYBBP1A MYBL1 MYBL2 MYC MYEF2 MYH9 MYL6 MYNN MYO1B MYOF MZF1 N4BP1 N4BP2L2 NAA25 NAB1 NAB2 NACC1 NACC2 NAE1 NAF1 NAMPT NARS2 NAT10 NAT14 NBN NCAPD3 NCAPG2 NCBP1 NCBP3 NCEH1 NCKAP1 NCLN NCOA2 NCOR1 NCOR2 NCSTN NDC1 NDC80 NDUFA9 NDUFB11 NDUFB3 NDUFB5 NDUFB8 NDUFS2 NEIL3 NEK2 NELFB NET1 NFAT5 NFATC2IP NFE2L1 NFE2L2 NFE2L3 NFIL3 NFIX NFKB2 NFKBIL1 NFRKB NFXL1 NHP2 NIFK NKAP NKD1 NKD2 NKRF NKTR NLK NME3 NNT NOB1 NOC2L NOC3L NOC4L NOL10 NOL11 NOL6 NOL8 NOL9 NOLC1 NOM1 NONO NOP14 NOP2 NOP56 NOP58 NOP9 NOSIP NOTCH2 NOVA2 NPAT NPLOC4 NPM1 NQO1 NR3C1 NRIP1 NRM NSD1 NSD3 NSDHL NSFL1C NSMCE1 NSMCE2 NSMCE4A NSUN2 NSUN5 NT5C2 NT5E NUAK1 NUAK2 NUCLEOLIN NUFIP2 NUMA1 NUP107 NUP155 NUP160 NUP188 NUP205 NUP210 NUP43 NUP85 NUP93 NUP98 NUS1 NVL NXF1 OBI1 OCLN OCRL ODR4 OGA OGDH OGFOD1 OGT OMA1 ONECUT2 ONECUT3 ORC2 ORC3 ORC5 OSBPL8 OSR1 OTX1 OXA1L P4HB PAF1 PAFAH1B1 PAK1IP1 PALS1 PAM PANX1 PARD6B PARL PARN PARP1 PARP4 PARVA PARVB PATZ1 PBRM1 PBXIP1 PCBP1 PCBP2 PCID2 PCNA PCYOX1 PCYT1A PDCD11 PDCD2 PDIA3 PDIA4 PDIA6 PDS5A PDS5B PDZD8 PEAR1 PELO PELP1 PES1 PEX10 PEX11B PEX13 PEX16 PEX2 PEX3 PGRMC1 PGRMC2 PHAX PHB1 PHB2 PHC2 PHC3 PHF10 PHF12 PHF13 PHF14 PHF20 PHF20L1 PHF21A PHF23 PHF3 PHF6 PHF8 PHIP PHLDA1 PHRF1 PIAS1 PIAS2 PIAS3 PIAS4 PIGK PIGO PIGS PIGU PKM PKN2 PLAGL2 PLEC PLK2 PLOD1 PLOD3 PLRG1 PLXNB2 PML PMS1 PMS2 PNISR PNN PNPLA6 POGZ POLA2 POLD1 POLD3 POLDIP3 POLH POLI POLK POLR1C POLR1E POLR1G POLR2A POLR2B POLR2C POLR3C POLR3D POLR3E POLR3GL POMGNT1 POR PPHLN1 PPIA PPIB PPIE PPIG PPIL2 PPIL4 PPL PPM1G PPP1R10 PPP1R26 PPP2R1B PPP2R5D PPP2R5E PPP4R3A PPP6R2 PPP6R3 PPRC1 PRAF2 PRAME PRDM11 PRDM16 PRDM2 PRDX3 PREB PRICKLE3 PRIM2 PRKACB PRKCI PRKDC PRMT2IP PRNP PROCR PRORP PRP4K PRPF3 PRPF31 PRPF38A PRPF38B PRPF4 PRPF40A PRPF6 PRPF8 PRR14 PRXL2A PSAP PSAT1 PSMA2 PSMA3 PSMA5 PSMB1 PSMB3 PSMC1 PSMC2 PSMC3 PSMC4 PSMC6 PSMD1 PSMD11 PSMD12 PSMD13 PSMD2 PSMD3 PSMD4 PSMD6 PSMD7 PSMD8 PTBP1 PTBP3 PTCD2 PTCD3 PTDSS1 PTDSS2 PTK7 PTMA PTPA PTPN1 PTRH2 PTTG1IP PUF60 PVR PWP2 PXMP2 PXMP4 PXN PYGB QRICH1 QSER1 QSOX1 QSOX2 QTRT2 RAB10 RAB11B RAB14 RAB18 RAB1A RAB1B RAB21 RAB27B RAB2A RAB31 RAB32 RAB34 RAB5B RAB5C RAB6A RAB7A RAB8A RAB8B RABGGTB RACGAP1 RACK1 RAD18 RAD23B RAD54L2 RALY RAN RANBP2 RANGAP1 RAP2B RARS1 RAVER1 RB1 RBAK RBBP4 RBBP6 RBBP7 RBBP8 RBM12 RBM12B RBM14 RBM15 RBM15B RBM17 RBM19 RBM22 RBM23 RBM25 RBM26 RBM27 RBM28 RBM33 RBM39 RBM41 RBM6 RBM7 RBM8A RBMX2 RCC2 RCE1 RCOR1 RCOR3 RDH11 REEP3 REEP5 RELL1 REPIN1 RER1 RERE RESF1 RETREG3 RETSAT REV1 RFC1 RFWD3 RFX1 RGS3 RHBDD1 RHBDD2 RHOG RHOT1 RHOT2 RIC8A RIF1 RIPK4 RLF RMND1 RMP64 RNF111 RNF113A RNF168 RNF169 RNF20 RNF213 RNF216 RNF4 RNF40 RNF5 RNGTT RNMT RNPS1 RO60 RPA1 RPF2 RPL10 RPL10A RPL11 RPL13 RPL14 RPL15 RPL18A RPL21 RPL23 RPL23A RPL24 RPL27A RPL28 RPL3 RPL32 RPL37A RPL38 RPL4 RPL7A RPL8 RPN1 RPN2 RPP30 RPS11 RPS13 RPS14 RPS16 RPS17 RPS18 RPS2 RPS23 RPS24 RPS25 RPS3 RPS3A RPS4X RPS5 RPS6KA4 RPS7 RPS8 RPSA RPTOR RRAS RRBP1 RREB1 RRN3 RRP1 RRP12 RRP15 RRP1B RRP7A RRP9 RRS1 RSBN1 RSBN1L RSF1 RSRC2 RTF1 RTL5 RTN3 RTN4 RUSF1 RUVBL1 RUVBL2 S100A6 S100A9 SACM1L SAE1 SAFB SAFB2 SALL2 SAMD1 SAMHD1 SAP130 SAP18 SAP30BP SARNP SART1 SATB2 SBNO2 SBSN SCAF1 SCAF11 SCAMP1 SCAMP2 SCAMP3 SCARB2 SCCPDH SCD SCFD2 SDAD1 SDC4 SDF2 SDF2L1 SDHC SEC11A SEC16A SEC22A SEC22B SEC61A1 SEC61B SEC61G SEC62 SEC63 SEL1L SELENOI SELENOS SELENOT SEMA3A SEMA3D SENP1 SENP6 SEPTIN9 SERBP1 SERPINE1 SERPINH1 SETD1B SETDB1 SETX SF1 SF3A1 SF3A2 SF3A3 SF3B1 SF3B2 SF3B4 SF3B6 SFPQ SFR1 SFXN4 SGO2 SGPL1 SH3RF2 SHPRH SIGMAR1 SIMC1 SIN3A SIN3B SIRT6 SIX4 SKI SKIL SKP2 SLBP SLC12A2 SLC12A7 SLC16A1 SLC16A3 SLC1A5 SLC25A1 SLC25A11 SLC25A16 SLC25A17 SLC25A3 SLC25A4 SLC25A5 SLC25A6 SLC27A1 SLC27A4 SLC29A1 SLC2A1 SLC30A1 SLC30A5 SLC30A6 SLC30A7 SLC30A9 SLC33A1 SLC35B2 SLC35E1 SLC35F2 SLC38A10 SLC38A2 SLC39A10 SLC39A11 SLC39A14 SLC39A6 SLC39A7 SLC39A9 SLC3A2 SLC4A2 SLC4A7 SLC66A3 SLC67A1 SLC75A1 SLF1 SLF2 SLTM SLU7 SLX4 SLX4IP SLX9 SMAD4 SMARCA1 SMARCA5 SMARCAD1 SMARCB1 SMARCC2 SMARCD2 SMARCE1 SMC4 SMC5 SMC6 SMCHD1 SMPD2 SMPD4 SMS SMTN SMU1 SNAP23 SNAPC1 SNIP1 SNRNP200 SNRNP48 SNRPB2 SNRPD2 SNW1 SNX3 SOAT1 SOD2 SON SOWAHC SP100 SP140L SP3 SPATS2L SPCS1 SPCS2 SPCS3 SPEN SPG7 SPIDR SPINDOC SPINT2 SPRTN SPRY4 SPTBN1 SPTLC1 SPTLC2 SPTY2D1 SQLE SQSTM1 SRBD1 SRPRA SRPRB SRRM1 SRRM2 SRRT SRSF1 SRSF11 SRSF2 SRSF3 SRSF4 SRSF7 SSB SSR1 SSR3 SSR4 SSRP1 SSX2IP STAG2 STAMBP STAT1 STAT3 STIM1 STIM2 STING1 STIP1 STK17A STOM STRIP1 STT3A STT3B STX10 STX12 STX18 STX2 STX4 STX5 STX6 STX7 STX8 SUB1 SUDS3 SUMO1 SUMO2 SUMO3 SUN1 SUN2 SUPT16H SUPT20H SUPT5H SUPT7L SUPV3L1 SURF4 SUZ12 SYF2 SYMPK SYNCRIP SYNGAP1 SYPL1 TAF2 TAF6 TAF7 TAP1 TAP2 TAPBP TASOR TASOR2 TATDN2 TBC1D15 TBC1D20 TBC1D23 TBC1D24 TBC1D5 TBCD TBL2 TBL3 TBX1 TCEAL1 TCERG1 TCF12 TCF20 TCF7L2 TCOF1 TDG TDP2 TEAD1 TEAD4 TECR TENT2 TENT4B TEX10 TEX264 TFAP2A TFB2M TFDP2 TFE3 TFIP11 TFPI TFPT TFRC TGM3 TGOLN2 THAP11 THAP12 THAP4 THAP5 THEM6 THOC1 THOC2 THOC3 THRAP3 THYN1 TIGD1 TIGD5 TIMM21 TIMM44 TIMM50 TIPRL TLE3 TLE5 TM7SF2 TM9SF3 TM9SF4 TMBIM6 TMCO1 TMED1 TMED10 TMED2 TMED4 TMED5 TMED9 TMEM106B TMEM109 TMEM120B TMEM126B TMEM135 TMEM165 TMEM205 TMEM209 TMEM214 TMEM245 TMEM248 TMEM258 TMEM33 TMEM38B TMEM41B TMEM43 TMEM65 TMEM87B TMEM97 TMLHE TMPO TMTC3 TMUB1 TMUB2 TMX1 TMX2 TMX3 TMX4 TNFRSF10B TNKS TNPO1 TNPO3 TNRC18 TOP1 TOP2A TOP2B TOPORS TP53 TP53BP1 TP53I11 TP63 TP73 TPI1 TPR TPX2 TRA2A TRAIP TRAM1 TRIB3 TRIM24 TRIM25 TRIM27 TRIM28 TRIM33 TRIM37 TRIM38 TRIM41 TRIM5 TRIO TRIP12 TRMT1 TRMT1L TRMT5 TRPV2 TRUB1 TSC22D1 TSEN34 TSEN54 TSN TSPAN15 TSPO TSPYL1 TSPYL2 TSR1 TTC14 TTC17 TTC33 TTK TUFM TWF1 TXN TXNDC12 TXNDC15 TXNIP TXNRD1 TYMS U2AF2 U2SURP UAP1 UBA1 UBA2 UBAC2 UBAP2 UBAP2L UBE2I UBE3C UBE4A UBE4B UBN2 UBR2 UBR4 UBTF UBXN1 UBXN4 UBXN7 UCKL1 UGGT1 UHRF1 UHRF2 UIMC1 UNC93B1 UQCC1 USE1 USO1 USP11 USP13 USP22 USP28 USP30 USP34 USP37 USP39 USP42 USP48 USP7 UTP11 UTP14A UTP15 UTP18 UTP3 UTP4 UTP6 UXT VAC14 VAMP3 VAMP4 VAMP7 VAMP8 VAPA VAPB VAT1 VCP VCPIP1 VDAC2 VEZF1 VIM VIRMA VKORC1L1 VMA12 VMA21 VMP1 VPS35 VPS35L VPS52 VPS72 VRK1 VRK2 VSIR VTI1A VTI1B WAC WAPL WASHC4 WASHC5 WDR1 WDR18 WDR3 WDR33 WDR36 WDR43 WDR6 WDR70 WDR74 WDR75 WDR76 WFS1 WIZ WRN WRNIP1 WT1 XBP1 XPC XPO1 XPO5 XPO7 XPOT XRCC4 XRCC5 XRCC6 XRN2 YARS2 YBX1 YEATS2 YIF1A YIF1B YIPF3 YIPF4 YIPF5 YLPM1 YME1L1 YTHDC1 YWHAE YWHAQ YWHAZ YY1 YY1AP1 YY2 ZBED5 ZBTB1 ZBTB11 ZBTB12 ZBTB2 ZBTB20 ZBTB21 ZBTB25 ZBTB26 ZBTB33 ZBTB35 ZBTB38 ZBTB39 ZBTB4 ZBTB40 ZBTB41 ZBTB44 ZBTB48 ZBTB5 ZBTB6 ZBTB7A ZBTB8A ZBTB9 ZC3H11A ZC3H13 ZC3H14 ZC3H18 ZCCHC7 ZCCHC8 ZEB1 ZFC3H1 ZFP14 ZFP3 ZFP30 ZFP62 ZFP69B ZFP82 ZFP90 ZFPL1 ZFPM1 ZFR ZGPAT ZHX1 ZIC2 ZKSCAN1 ZKSCAN2 ZKSCAN5 ZKSCAN8 ZMAT2 ZMIZ1 ZMIZ2 ZMPSTE24 ZMYM1 ZMYM2 ZMYM3 ZMYM4 ZMYM5 ZMYM6 ZMYND11 ZMYND8 ZNF10 ZNF106 ZNF107 ZNF112 ZNF12 ZNF121 ZNF133 ZNF136 ZNF140 ZNF142 ZNF143 ZNF146 ZNF148 ZNF16 ZNF160 ZNF169 ZNF180 ZNF181 ZNF182 ZNF184 ZNF189 ZNF195 ZNF20 ZNF202 ZNF205 ZNF211 ZNF212 ZNF217 ZNF221 ZNF224 ZNF227 ZNF234 ZNF235 ZNF239 ZNF24 ZNF250 ZNF251 ZNF256 ZNF260 ZNF263 ZNF264 ZNF267 ZNF275 ZNF28 ZNF280C ZNF280D ZNF281 ZNF282 ZNF284 ZNF292 ZNF3 ZNF304 ZNF316 ZNF317 ZNF318 ZNF319 ZNF320 ZNF322 ZNF326 ZNF329 ZNF331 ZNF343 ZNF345 ZNF347 ZNF35 ZNF354B ZNF358 ZNF37A ZNF383 ZNF384 ZNF394 ZNF397 ZNF398 ZNF407 ZNF408 ZNF417 ZNF419 ZNF420 ZNF426 ZNF430 ZNF431 ZNF436 ZNF440 ZNF441 ZNF442 ZNF443 ZNF444 ZNF445 ZNF446 ZNF45 ZNF451 ZNF460 ZNF462 ZNF467 ZNF468 ZNF473 ZNF480 ZNF483 ZNF484 ZNF496 ZNF507 ZNF516 ZNF518A ZNF518B ZNF525 ZNF526 ZNF529 ZNF532 ZNF543 ZNF544 ZNF546 ZNF548 ZNF551 ZNF552 ZNF564 ZNF566 ZNF567 ZNF569 ZNF57 ZNF570 ZNF571 ZNF574 ZNF579 ZNF583 ZNF584 ZNF587 ZNF587B ZNF594 ZNF597 ZNF600 ZNF606 ZNF607 ZNF608 ZNF609 ZNF611 ZNF616 ZNF621 ZNF623 ZNF624 ZNF629 ZNF638 ZNF639 ZNF644 ZNF646 ZNF649 ZNF652 ZNF655 ZNF664 ZNF665 ZNF668 ZNF675 ZNF680 ZNF687 ZNF691 ZNF696 ZNF7 ZNF701 ZNF711 ZNF721 ZNF74 ZNF746 ZNF76 ZNF761 ZNF765 ZNF766 ZNF768 ZNF770 ZNF771 ZNF773 ZNF775 ZNF776 ZNF777 ZNF778 ZNF780A ZNF780B ZNF790 ZNF799 ZNF8 ZNF800 ZNF808 ZNF81 ZNF813 ZNF816 ZNF823 ZNF829 ZNF839 ZNF84 ZNF841 ZNF845 ZNF850 ZNF875 ZNF888 ZNHIT6 ZRANB3 ZSCAN20 ZSCAN21 ZSCAN22 ZSCAN26 ZSCAN29 ZSCAN31 ZSCAN9 ZSWIM9 ZW10 ZXDC ZZZ3
